Paper: PMC8828718
Gene lists read by software from the paper's tables and supplementary files (Rummagene). Names were converted to human gene symbols, whatever the organism studied; row order is not kept.

Column: 41467_2022_28322_MOESM4_ESM.xlsx-Zebrafish-Gene_name
Caption: other hand, kinases are generally considered to be stably expressed mediators of upstream activating proteins**1**  Supplementary Data 1
Genes (57): ILK JAK1 LIMK2 EPHA7 AURKA CDK10 CDC7 DAPK3 ROCK1 CHUK MAPK1 CDKL1 CSNK1A1 STK10 RYK PAK4 CDK2 CSK MAP3K4 BMP2K ABL2 YES1 RIPK4 CHEK1 AKT1 ARAF TTK AURKB DSTYK LATS1 AKT2 FGFR2 CAMK2A MELK MYO3A MET DYRK1B PAK1 TRIB3 STK35 LATS2 CDK11B CDK5 PRKD1 GRK3 HIPK2 KDR STK38L STK11 PRKCA STK36 NEK2 MAPK15 MASTL MAPK3 PLK1 BRAF
